Paper: PMC5001233 (part 1 of 2)
Source: Rummagene, which extracts columns of genes from supplementary tables. Genes are given as human symbols even where the study used another organism, and not in the table's order.

Column: 12864_2016_2896_MOESM5_ESM.xlsx-Chr1-GeneName
Genes (654): BCL9, MARCKSL1, H6PD, PIK3R3, C1orf21, TGFBR3, AGO1, CENPS-CORT, ATPAF1, PRDM2, AIDA, ANKRD13C, MIA3, RNF19B, IFI6, CDC73, DYRK3, PTP4A2, UBE4B, DMAP1, BROX, KDM4A, RNF207, STXBP3, PRRX1, SCYL3, RNF11, UHMK1, RABGGTB, CTSK, PKN2, DNAJB4, AGL, ZZZ3, RAVER2, IFI16, RGS5, BTBD8, LRRC41, TAF12, SYT14, GNAI3, TMCC2, LRP8, ZBTB18, RUNX3, MTF2, ICMT, GPSM2, RO60, GNB1, HMCN1, FBXO28, TAF5L, METTL18, ABCA4, ZMYM4, PTBP2, CCDC18, SERBP1, BLZF1, HHIPL2, PLEKHM2, KIAA0319L, EIF4G3, SDHC, MPZL1, S100PBP, METTL13, PRPF38B, PDE4B, CATSPERE, CNST, LZIC, ATXN7L2, FBXO42, KHDRBS1, KDM1A, AZIN2, BTF3L4, CDC14A, SLC19A2, COA7, SDCCAG8, PER3, GCLM, UCHL5, TARS2, IGSF8, NUDC, KIF17, ABCD3, PRDX6, DPH5, OPN3, TPRG1L, PIK3C2B, SASS6, CDC7, SLC25A34, PRPF3, NBPF8, ELK4, EIF2B3, ZBTB41, DRAM2, ARID4B, DDI2, THEMIS2, INTS7, PABPC4, MDM4, POU2F1, USP24, TARDBP, DAP3, ACTN2, SSU72, FUBP1, RALGPS2, HECTD3, NRDC, GPR137B, ST3GAL3, STK40, ALDH9A1, EYA3, LUZP1, SMYD3, KIRREL1, OLFML2B, FHL3, NPL, CACHD1, PTPN14, MIGA1, PEF1, PEX10, SRSF11, ODF2L, LRRC8B, KLHL27, FAM78B, SLC25A24, ST7L, IFI44L, GON4L, RRAGC, MACF1, SDF4, FAM89A, SCMH1, RERE, PLOD1, H4C15, TXLNA, SH3GLB1, RC3H1, SPEN, AKR7A2, LGALS8, RPS6KC1, ZFP69B, NADK, ATP2B4, ZCCHC17, ARL8A, CTTNBP2NL, HNRNPU, DNAJC8, SLC66A1, VPS45, ARHGEF10L, RBM15, TRIT1, LMNA, ENTREP3, SDC3, SORT1, CASP9, GNG12, H4C14, FSAF1, SPATA6, KPNA6, DDR2, PRDX1, TLCD4-RWDD3, NSL1, MFN2, SCCPDH, TMEM59, UAP1, DNAI4, TPM3, PEX14, SMG7, ZNF678, WDR26, SRSF4, KLHL12, RPAP2, DDX20, AMY2B, SLC30A1, KHDC4, DPYD, STMN1, NECAP2, MAP7D1, ERO1B, TSEN15, KDM5B, COL11A1, PSMB2, TAF1A, ESRRG, LYPLAL1, PARP1, TTC39A, DHCR24, RGL1, EMC1, MR1, ZYG11B, CNN3, AGTRAP, SLC5A9, TTC13, SF3A3, PIK3CD, VANGL1, NRAS, AK2, SNIP1, STIL, CAPZB, ACAP3, THEM4, ZBTB17, TOR1AIP2, PLA2G4A, DIPK1A, MTR, PHC2, TRAF5, RABGAP1L, YARS1, SCP2, SPATA1, GOLPH3L, LYST, GLMN, IRF2BP2, HIPK1, TMED5, RAP1A, ATF6, KIF26B, CENPF, STX6, SWT1, GALNT2, CDK18, ENAH, WARS2, SLC16A1, TOMM20, PARK7, RPL22, MIER1, FMN2, YY1AP1, NME7, PEA15, HS2ST1, MYSM1, OBSCN, ACBD3, OTUD3, MIB2, ALG6, PHACTR4, MTOR, RCC1, ZNF326, ADAR, TMEM51, SGIP1, DUSP10, TTF2, PROX1, SNRNP40, AHDC1, DDOST, NTNG1, GPBP1L1, ATP1A1, CTH, ZMYM6, PIGM, PIGK, PCNX2, TFB2M, TSLIG1, DSTYK, WDR47, TTLL7, CHD1L, TRMT1L, CAMTA1, LRIG2, C1orf198, ADSS2, H2AC20, RNPC3, CCNL2, EXOSC10, ZNF124, SPSB1, HIVEP3, TYW3, XPR1, EDEM3, DESI2, ZNF697, MICOS10, RBBP4, TOR1AIP1, INPP5B, PPP1R12B, SIKE1, ALG14, SMIM12, SOX13, RXRG, DEGS1, SOAT1, CMPK1, AGO4, TIPRL, POGZ, NOTCH2, ARF1, CSRP1, NEK7, HP1BP3, ASH1L, SLC35D1, CD46, EVI5, CD55, FAF1, TP53BP2, VAMP3, PDIK1L, HEATR1, DCAF6, EPS15, ANP32E, RHBDL2, RCOR3, ARHGEF11, PYHIN1, NEGR1, COG2, ZNF644, CCT3, DENND1B, PFKFB2, TM2D1, UTP25, ATAD3B, CNIH3, UTP11, LEPROT, SMAP2, DNAJC6, VPS13D, INTS3, MGST3, HNRNPR, CLCN6, ACBD6, ABL2, CEP350, DEPDC1, RSBN1, ACOT7, ACADM, SELENOF, H2BC18, LRRC40, IKBKE, CSDE1, MPC2, CDC42, FGGY, HSPG2, DOCK7, ABCB10, ORC1, CLIC4, EGLN1, RSRP1, KCTD3, CDK11B, CAPZA1, HRNR, CDC42SE1, THRAP3, SMG5, PI4KB, AXDND1, PRKACB, ZNF281, RFX5, HHAT, TRIM63, TRIM33, BCAR3, KIAA1614, HMGN2, DDX59, ZFYVE9, ZFP69, STX12, SLC71A1, LRRC8D, MCL1, WLS, CEP104, SLC30A7, IL12RB2, USP33, TMCO1, SFT2D2, MOV10, NDC1, C1orf216, IFT25, VAMP4, STUM, ITPKB, AK5, OTUD7B, TIMM17A, SLC25A33, KYAT3, TBCE, IPO9, CTPS1, JAK1, DNTTIP2, STRIP1, PTGFRN, YTHDF2, SKI, OSCP1, OMA1, MCOLN2, PPCS, SRSF10, EIF2D, SSBP3, NFYC, SHC1, TARBP1, ZSCAN20, ARPC5, USH2A, AKT3, LAMC1, TLCD4, ZMPSTE24, SNX27, NTPCR, OSBPL9, SMYD2, CCDC30, MCOLN3, TAF13, LTAP1, IFFO2, KIF14, SRP9, RPRD2, CAPN2, FLVCR1, NBPF1, SNX7, RLF, KCNAB2, PUM1, NFIA, YOD1, AK4, TRMT13, NVL, DBT, LMOD1, CAMSAP2, CEPT1, VANGL2, ZMYM1, NIBAN1, MAGI3, DDAH1, TMEM63A, MTFR1L, TRNP1, KCNT2, AGRN, B3GALNT2, MNMIP1, CERS2, DENND4B, SSX2IP, EPB41, TMEM79, ANGEL2, PRRC2C, RAB3GAP2, KIFAP3, RCC2, NAV1, MACO1, YBX1, CPT2, NCDN, MAN1A2, ITGB3BP, GBP4, RASAL2, PRKAB2, ENSA, MAPKAPK2, SRGAP2, GLUL, GNG5, FAM20B, ATG4C, TOR3A, PGM1, KMO, RTCA, NIPAL3, TMCO4, DNAH14, SESN2, CEP170, UBAP2L, DISP1, PSMA5, PATJ, LPGAT1, GNPAT, USP1, GDAP2, TUT4, SLC25A44, MAST2, IGSF3, TUFT1, SPRTN, CHTOP, FH, EIF3I, ARNT, IVNS1ABP, RNASEL, PHTF1, TMEM69, SIPA1L2, WDR3, AHCTF1, TESK2, KCNK2, DHX9, LRRC8C, NBPF20, MXRA8, IFI44, ZNHIT6, KCNH1, RCAN3, TDRD5, SLC2A1, ARID1A, TADA1, SFPQ, ZBTB40, KAZN, ATP5PB, KCND3, EXTL2, ASPM, FOXJ3, H3-3A, PNRC2, LEPR, PLPPR4, AMIGO1, NUP133, FAM76A, FNBP1L, USP48, CEP85, COPA, ERMAP, NPHP4, EEIG2, SUCO, WASF2, PIP5K1A, COP1, CDC42BPA, KIF1B, GATAD2B, TMEM183A, DNM3, UCK2, FMO5, AHCYL1, RNF2, UBR4, ROR1, CRYZ, GPATCH2, CCSAP, ZNF362, GTF2B, DCAF8, PAQR7, AGBL4, ZNF672, NUCKS1, MROH9, ZC3H11A, DR1, RNPEP, IBA57, NBPF3, DTL, GPR161, NID1, SLC35A3, IARS2, TMEM53, DRC8, NOL9, ADIPOR1, ST6GALNAC3, CAP1

Column: 12864_2016_2896_MOESM5_ESM.xlsx-Chr2-GeneName
Genes (542): MOGS, TRAK2, WDR43, PLCL1, NOL10, TAF1B, SLC3A1, NDUFA10, USP37, PXDN, SF3B1, KLHL29, NMI, TRIB2, BZW1, EPB41L5, SNRPG, PPP1CB, DHX57, TTC21B, EIPR1, CKAP2L, RALB, SPRED2, NUP35, SPOPL, EHBP1, LDAH, TMEM185B, ORC4, CFLAR, ASAP2, STRADB, PNKD, RNF144A, AGPS, DOCK10, GALNT14, ZC3H15, EIF2B4, SPAG16, CAMKMT, SFXN5, EFR3B, GIGYF2, MEIS1, CD302, BBS5, PSME4, NHEJ1, CPSF3, UNC80, NCKAP1, PDE6D, AKAP19, AGAP1, ACTR2, UGGT1, BCL2L11, RGPD6, DNAJC10, SANBR, ARPC2, PTMA, MTA3, GPD2, CWC22, PRKD3, PSMD14, METAP1D, ITPRID2, TNS1, RANBP2, RETREG2, UBXN2A, DIS3L2, OSGEPL1, TSLIG2, IFT54, ANKMY1, MRPS9, CSRNP3, DUSP11, ANXA4, ITGA4, ARL5A, EXOC6B, PPP4R3B, OLA1, PTPN18, MRPL44, RAMP1, HIBCH, NPAS2, TANK, SP3, CCDC148, ZNF638, RPE, TTLL4, USP34, TRAPPC12, PTCD3, SLC5A6, WDFY1, D2HGDH, WDR12, FEZ2, ASB3, GYPC, HSPD1, INO80D, ANKRD39, CYP20A1, TSN, POLR2D, CNOT11, DCTN1, ATG4B, PID1, PUM2, CHMP3, DGUOK, TIMCC, EPC2, HPCAL1, HNMT, MSH6, ITGAV, ATAD2B, SERPINE2, RAB1A, ATF2, LCLAT1, MAP3K20, ABHD1, ALMS1, FANCL, PTPN4, EHD3, GPATCH11, COQ10B, HK2, MFSD6, NCK2, CLASP1, ACTR3, ARL6IP6, RETSAT, WDPCP, FHL2, GEN1, GFPT1, USP39, YPEL5, CNRIP1, BABAM2, PREPL, MRPL19, AP1S3, CATSPERT, PPP1R21, ARHGAP15, LNPK, STAT4, KCTD18, DPP4, ALS2, HEATR5B, MFF, PRPF40A, DEMA1, GCFC2, INSIG2, RAPH1, CHPF, AOX1, KANSL1L, SEMA4C, RAB3GAP1, BOK, CREB1, IFIH1, FAM168B, PMS1, NDUFAF7, SUCLG1, NR4A2, EPAS1, RHOQ, BIRC6, SRBD1, MPHOSPH10, MAP3K2, ING5, GALNT3, BARD1, FARSB, STON1-GTF2A1L, KIDINS220, CUL3, CERS6, ZEB2, TMEFF2, NCKAP5, ZNG1B, RAB10, COMMD1, CCNYL1, ILKAP, CRIM1, C2orf76, WIPF1, NEMP2, KYNU, THADA, ANTXR1, TNFAIP6, CEBPZOS, CARF, RASGRP3, SELENOI, MAP4K4, USP40, SLC4A5, REV1, CNOT9, BAZ2B, GALM, IAH1, ST3GAL5, UBR3, STAT1, GLS, PLEKHM3, GTF3C3, MCFD2, SESTD1, KIAA2012, SLC66A3, DTNB, PEX13, FAM171B, VPS54, EIF2AK3, NOP58, KCMF1, STARD7, NAB1, IDH1, MARCHF7, IL1R1, XPO1, KIF3C, IMMT, PHOSPHO2, AMMECR1L, LYG1, LIMS1, TTC27, FBXO11, PLEKHB2, CYP1B1, MXD1, FAHD2B, PREB, DNMT3A, CCDC93, CYBRD1, MEMO1, PPM1G, HSPE1, HDLBP, MRPS5, MBOAT2, HDAC4, RBMS1, MREG, CAB39, WDR75, THSD7B, RHBDD1, CCDC88A, EIF4E2, SLC30A6, ASXL2, ANKRD44, FASTKD2, PAX3, TMSB10, HYCC2, CAPN14, PELI1, SP140L, SPTBN1, MMADHC, TIA1, SUMO1, CALM2, TMEM169, CGREF1, MBD5, KCNIP3, COL6A3, SPC25, GORASP2, STAM2, WDSUB1, STRN, COL5A2, AGFG1, FOSL2, SLC1A4, ZDBF2, TCF7L1, UXS1, PCBP1, MTX2, NRBP1, TMEM131, OSBPL6, PDIA6, TBC1D8, KLF11, VRK2, SP100, FOXN2, ANKRD36, FTCDNL1, TFPI, MGAT5, RHOB, CRIPT, MAP2, THUMPD2, MAT2A, NBAS, GREB1, PCYOX1, PNO1, SAP130, VAMP8, EIF2AK2, AFF3, ZNF512, SULT1C2, DGKD, FIGN, HS6ST1, SFT2D3, IKZF2, METTL8, VWA3B, ANAPC1, CIRSR, PECR, DCAF17, FAM161A, IWS1, B3GNT2, CHN1, TSGA10, ACVR2A, QTMAN, RTN4, MTHFD2, HADHB, RBM45, ITGB1BP1, OBSL1, PARD3B, MRPL30, CDCA7, FAM117B, RAB17, UBE2F, FMNL2, WDCP, UPP2, SOS1, DNAH7, PDCL3, KANSL3, CDC42EP3, REL, DDX1, PPIG, YIPF4, NCOA1, PPP3R1, RPL31, C2orf42, PGAP1, UBXN4, HADHA, C1D, RNF149, TMEM87B, UBE2E3, FARP2, RIF1, BMPR2, SCN1A, RMND5A, FN1, TGFBRAP1, FAM228B, HSPE1-MOB4, ARL4C, NRP2, ALK, LRRFIP1, NIFK, LPIN1, PNPT1, TTL, KDM3A, SPAST, HNRNPLL, FAP, SPATS2L, SEPTIN10, ITSN2, SERTAD2, CDK15, CLHC1, SLC4A3, MSH2, SATB2, WDR33, CPS1, NBEAL1, NUCLEOLIN, APLF, COBLL1, CTNNA2, UGP2, SLC25A12, EIF5B, NEB, SLC8A1, EPHA4, GPR75-ASB3, MAP4K3, PIKFYVE, THNSL2, CCNT2, C2orf69, POLR1B, SMARCAL1, ASNSD1, DYNC1I2, STK17B, TMEM237, ADAM17, TRIP12, STAMBP, ACP1, ARMC9, SCRN3, PKP4, ADAM23, FBXO36, CFAP210, LTBP1, R3HDM1, INPP4A, ERCC3, NFE2L2, DBI, HNRNPA3, ETAA1, KCNS3, STK39, COL4A3, CCDC138, YWHAQ, ACYP2, AFTPH, SMYD5, MAL, ICA1L, SMC6, ANKRD36B, LRPPRC, PPM1B, VSNL1, ITM2C, MLPH, ITGA6, NDUFS1, RMDN2, CLK1, PLGLB2, ACVR1, GCC2, SLC39A10, TLK1, SNRNP200, SH3BP4, EML4, HECW2, IRS1, PSMD1, TANC1, DNAAF10, CLIP4, EVA1A, CCT4, SH3RF3, SLC20A1, FSIP2, ACSL3, QPCT, CEBPZ, KRCC1, ZNF2, CIAO1, KLHL41, RGPD8, MYO1B, PRKCE, RND3, RABL2A, ROCK2, TXNDC9, NABP1, TGOLN2, GPR155, SOCS5, PLEKHH2, THAP4, GULP1, ASB1, ZRANB3, TET3, SLC35F5, XRCC5, ANKAR, ABI2, HAT1, MGAT4A

Column: 12864_2016_2896_MOESM5_ESM.xlsx-Chr3-GeneName
Genes (446): MRPS22, SSR3, CMC1, GRAMD1C, GSK3B, QTRT2, PPP2R3A, PDZRN3, PDCD10, U2SURP, CHDH, PARP9, SLC6A6, AMOTL2, IQCJ-SCHIP1, LAMB2, DNAJB11, VPS8, CFAP20DC, ARL8B, SNRK, DZIP3, CD47, CADM2, NECTIN3, WWTR1, SRPRB, ARHGAP31, COMMD2, TIMMDC1, RABL3, RAB5A, ARPC4, FYTTD1, TXNRD3, EXOSC7, EIF2B5, SMARCC1, RARB, SEC61A1, ECT2, CRYBG3, TRMT10C, CIDEC, VEPH1, LMLN, ZKSCAN7, CHST2, SCAP, RUBCN, USF3, DCP1A, POGLUT1, PCYT1A, NKTR, FBXL2, LRRFIP2, CRTAP, DENND6A, GTF2E1, NLGN1, TMEM108, BHLHE40, OXSR1, BSN, ATXN7, AZI2, ARPC4-TTLL3, TSEN2, TMCC1, PHC3, TKT, PCNP, TMEM39A, CHL1, CLDN18, TRAK1, UBXN7, CEP63, DAG1, TFRC, IMPG2, RYBP, PROS1, BOC, ATG7, TFG, NEK4, IFT122, EOGT, GPX1, EXOG, RMP64, PBRM1, DCUN1D1, AP2M1, CLSTN2, MCF2L2, GNB4, SLC41A3, CPOX, ST3GAL6, PLSCR2, PPARG, NKIRAS1, LZTFL1, SLC25A26, TCAIM, GRM7, IGF2BP2, SNX4, ITPR1, CTNNB1, ZNF852, RBM5, IFT57, TOPBP1, RUVBL1, ARF4, ATP11B, TNK2, SETMAR, EAF2, RBM6, UBP1, MKRN2, CLDND1, PEX5L, ZBTB11, AGTR1, ANKRD28, POLQ, RFT1, CIP2A, UBE2E2, ABCC5, GMPS, SETD5, QRICH1, NAALADL2, CBLB, SFMBT1, STAG1, TRPC1, PRKAR2A, LRRC58, APPL1, PLD1, TMF1, MYLK, ITGB5, TASOR, GTPBP8, NSUN3, SLC35A5, MAP4, MCCC1, MLH1, SUMF1, SLC25A36, ATG3, PDHB, PLA1A, SLC9A9, LRRC2, MAP3K13, KPNA1, FRMD4B, GXYLT2, FAM162A, HIGD1A, EDEM1, GLB1, TATDN2, KIF15, PARL, RARRES1, COPB2, KCNAB1, EIF5A2, LARS2, RAF1, SPICE1, DNAJC13, PLCH1, WDR48, TOMM70, ULK4, THRB, ZBTB38, KPNA4, CP, PRICKLE2, GOLIM4, TBC1D23, OXNAD1, ZNF589, UBE2E1, ATP2C1, GORASP1, NGLY1, CCDC191, ST6GAL1, PARP14, DHFR2, DYNC1LI1, BCHE, MSL2, ARHGEF3, NR2C2, CMTM6, UTS2B, PXK, WDR82, ZNF148, TM4SF1, ROBO2, PDCD6IP, ACAP2, NFKBIZ, CEP19, LPP, SLC9C1, MRAS, TBC1D5, CLASP2, LIMD1, ARIH2, MRPS25, ZBTB20, SATB1, CNOT10, EIF4A2, SEC62, TOP2B, MTMR14, GOLGA4, ABHD10, CCDC12, OSBPL11, SERP1, ZNF639, NDUFB4, RPL15, PLSCR1, PLOD2, TRNT1, RNF13, ZNF717, LRIG1, MRPL3, PXYLP1, CCNL1, ZMAT3, NCBP2, KCNH8, IQCB1, LSAMP, CHCHD4, HLTF, ATP13A3, TMEM43, XXYLT1, CMSS1, RYK, GOLGB1, SRGAP3, USP13, OPA1, HSPBAP1, BBX, MISO1, MITF, ARHGEF26, DTX3L, KCTD6, CHCHD6, MFN1, CNTN4, ARL13B, BAP1, CEP97, PFN2, SMC4, PTPRG, DZIP1L, EHHADH, GK5, ATR, MFSD1, DPH3, ARL6IP5, TPRA1, PSMD6, ZXDC, RAP2B, PLSCR4, FHIT, MBNL1, GFM1, GNL3, SGO1, CD200, NAA50, DGKG, HACL1, IFT80, BTLA, EAF1, XRN1, RAD54L2, ETV5, SENP5, LSM3, UMPS, CNBP, ZNF621, PIK3CB, KAT2B, PPP1R2, C3orf70, VGLL4, NR1D2, ARMC8, BRK1, VHL, PLCD1, SLMAP, TMEM44, PIK3CA, DRC9, TRA2B, DHX36, ABI3BP, YEATS2, FYCO1, IQSEC1, PLXNA1, TNIK, HPS3, APOD, RBMS3, RSRC1, PCCB, PIK3R4, UBA3, GBE1, RAD18, WNT5A, NEK10, GLT8D1, TAMM41, TGFBR2, TBL1XR1, USP19, MAGI1, CCDC80, PDIA5, CCDC50, APEH, SENP7, DLG1, ZNF197, OSBPL10, MED12L, CCDC66, CDV3, ENTPD3, KLHL24, TGM4, HMCES, PRKCI, UQCRC1, VGLL3, TSC22D2, EIF4G1, ZDHHC3, PAK2, IL1RAP, DALRD3, STT3B, SUCLG2, BDH1, PDE12, PHLDB2, TFDP2, SEC22A, SHQ1, LRCH3, MORC1, RFC4, ATP1B3, C3orf18, ATP6V1A, EEFSEC, ANO10, RASA2, USP4, FXR1, SLC4A7, GNAI2, SLC33A1, NCK1, CFAP44, ARL6, HACD2, DHX30, CEP70, ELP6, EPM2AIP1, SACM1L, CTDSPL, RAB6B, PPP4R2, GPR160, MYNN, CAPN7, SENP2, FSTL1, THUMPD3, CRBN, IL17RB, DCBLD2, RNF168, RPN1, ROBO1, RFTN1, IMPDH2, MME, NCEH1, IP6K2, SETD2, FNDC3B, CDC25A, RHOA, RAB7A, NISCH, XYLB, IGSF11, ABHD6, ALCAM, RIOX2, CGGBP1, MRPL47, EIF2A, TTC14

Column: 12864_2016_2896_MOESM5_ESM.xlsx-Chr4-GeneName
Genes (343): MAML3, INTU, FAM114A1, SLBP, COX18, TRMT10A, TMEM131L, MARCHF1, CPEB2, NOAZFP, TMEM128, SCRG1, NR3C2, KLF3, USO1, CYP4V2, SRP72, STIM2, ZNF518B, AIMP1, METTL14, PDS5A, PLA2G12A, ZGRF1, MND1, SCOC, CASP3, H2AZ1, WWC2, MRFAP1, UCHL1, GAB1, PPARGC1A, PTPN13, SEC31A, DCLK2, ZFYVE28, RGS12, TMPRSS11F, BOD1L1, RUFY3, EIF4E, SLAIN2, HERC3, HNRNPDL, LIN54, HMGB2, EPHA5, PAICS, CYP2U1, HPF1, TMEM184C, KLHL2, SGCB, USP46, PCDH7, ING2, POLR2B, EXOSC9, SPRY1, FAT1, ADGRA3, RPS3A, LEF1, CXCL5, LAP3, CEP44, DNAJB14, SEPSECS, TRAPPC11, FBXL5, PAQR3, ARSJ, HNRNPD, CHIC2, DHX15, INTS12, DCUN1D4, KDR, POLN, GBA3, HERC5, RAB28, MAPK10, CRACD, STK32B, PALLD, BLOC1S4, OCIAD1, UVSSA, HTT, WDFY3, PRMT9, KCNIP4, FAM47E, ELF2, COQ2, SORCS2, ZBTB49, SCLT1, TIFA, SETD7, GRSF1, CXCL1, FRYL, IDUA, TENM3, ANXA5, KIAA0232, PDLIM5, TMEM165, HERC6, KIT, SCFD2, ABHD18, ADD1, ADH5, PRDM5, AFAP1, STX18, DCK, FNIP2, LARP1B, ARL9, LCORL, SLC39A8, ZNF141, ANAPC10, ZCCHC4, SMAD1, FBXW7, ALPK1, LRPAP1, C4orf33, SNCA, NCAPG, ARHGAP24, COMMD8, CFAP97, TLR3, HADH, MFAP3L, SDAD1, JADE1, ANKRD17, TBC1D9, METAP1, TLR1, FGF2, ABCE1, ZNF595, ATP10D, AFG2A, PRSS12, CTBP1, NFKB1, TBCK, DGKQ, RCHY1, SPOCK3, WDR17, SH3RF1, PRSS48, TMA16, PI4K2B, CENPC, PPID, AADAT, RBM47, MTHFD2L, SEL1L3, LETM1, ANKRD50, TIGD2, PLRG1, INPP4B, FBXO8, SEC24D, ZNF718, FAM149A, PPM1K, FIP1L1, ARAP2, FAM184B, NSD2, GAK, ZNF827, CCNG2, UBE2K, FAM193A, NOCT, SAP30, TSPAN5, LAMTOR3, PIGG, FAM13A, AP1AR, ELOVL6, TRAM1L1, OTUD4, NPFFR2, TMEM144, LRBA, SPCS3, SH3TC1, MAEA, APBB2, ANKRD37, RBPJ, KLHL8, PRKG2, CXCL8, ZNF721, DCAF16, PPA2, ANK2, PDE5A, CCSER1, SLC10A7, RNF4, CISD2, SORBS2, STOX2, AASDH, TBC1D1, FRG1, GASK1B, WDR1, MSMO1, FRAS1, SCARB2, SCD5, TADA2B, CDKL2, EXOC1, CCDC149, TAPT1, SLC9B2, RAPGEF2, SLC2A9, PKD2, CAMK2D, TMEM33, IRF2, CTSO, RELL1, SGMS2, LSM6, TRIM2, SH3D19, SLIT2, UGT8, TBC1D19, CCNI, BMP2K, NAA15, SPMIP2, PPP3CA, NUDT9, GSTCD, GPRIN3, TBC1D14, GNPDA2, EVC2, TEC, KLHL5, CXCL6, SEPTIN11, ARFIP1, GUF1, SH3BP2, MFSD8, CENPU, DDX60, ACSL1, FHDC1, MED28, MTTP, UBE2D3, SMARCAD1, HSD17B11, ANTXR2, USP53, TET2, MMAA, SMARCA5, CNOT6L, CLNK, RAP1GDS1, USP38, EVC, SEC24B, MRPL1, RPL34, G3BP2, YTHDC1, PRIMPOL, ELMOD2, NEK1, MANBA, SNX25, CBR4, PCGF3, PGRMC2, HSPA4L, SLC30A9, MRFAP1L1, IL15, PGM2, IGFBP7, PACRGL, RAB33B, MOB1B, CLCN3, FSTL5, CRMP1, LRP2BP, NUP54, AFF1, REST, UNC5C, NDST3, CLOCK, LARP7, FAM53A, ARHGAP10, CC2D2A, COPS4, PAPSS1, ANAPC4, COL25A1, DDX60L, LDB2, BLTP1, RNF150, GALNT7, BBS7, UBA6, MGST2, BMPR1B, TLR2, MCUB, SLC7A11

Column: 12864_2016_2896_MOESM5_ESM.xlsx-Chr5-GeneName
Genes (375): EXOC3, DMXL1, ZBTB35, KDM3B, PJA2, ARB2A, GALNT10, DROSHA, MRPS27, SPARC, POC5, BNIP1, PRELID2, TXNDC15, RBM27, NDFIP1, SUB1, FAM193B, ITGA2, NNT, NSUN2, ERCC8, SPRY4, AFF4, WDR41, PGGT1B, MYO10, ATG10, MIER3, LHFPL2, MAN2A1, SGCD, CHD1, ARL15, CSNK1G3, CLPTM1L, NPM1, PARP8, LPCAT1, TARS1, HARS1, ANKHD1, FBXL7, SH3PXD2B, PAIP1, PDE4D, KCNN2, CCDC127, CENPK, MTREX, NDST1, CARD6, HNRNPA0, ATP10B, RASGRF2, ANXA6, SH3TC2, ZNF608, IK, TNPO1, ANKRD55, ARHGEF28, JMY, ATG12, CPEB4, TMEM232, RGMB, F2R, AHRR, CCDC112, TRIM23, GOLPH3, CAMLG, LMNB1, SRFBP1, ANKDD1B, ZMAT2, SFXN1, HOMER1, FAT2, CEP120, FAM13B, RUFY1, DDX41, ADAMTS19, WDR36, LARS1, CTNNA1, FER, HSD17B4, LYSMD3, PPP2R2B, LOX, SLC45A2, CCL28, SKIC3, C5orf22, ZFYVE16, C5orf34, CSF1R, TNFAIP8, PCDHA1, MEF2C, NDUFAF2, ADAMTS6, PLK2, FBXL17, ADCY2, PDZD2, SEMA6A, NME5, KIF3A, MTRR, RPS23, SLC12A7, SLF1, AP3S1, PRRC1, PIK3R1, PHYKPL, BDP1, PPP2CA, RANBP17, G3BP1, SQSTM1, PPIP5K2, RAPGEF6, SLC36A1, MAT2B, APC, GM2A, IPO11, ZNF879, DCTN4, MAML1, FNIP1, SDHA, CCDC69, TRIM52, TENT4A, MCC, TPPP, KIF20A, RIOK2, TMEM267, CDH12, PDE8B, KIF2A, BTF3, NADK2, HMMR, PRR7, ELL2, GTF2H2, IGIP, TRIO, PAM, ABLIM3, TCERG1, FAM174A, AP3B1, SEMA5A, SREK1, MARCHF6, CAST, CMBL, FBXO38, POLK, ANKRA2, ZSWIM6, AFAP1L1, SERF1A, RAI14, LNPEP, PCBD2, ZFR, SETD9, FBXW11, CREBRF, FBN2, SMAD5, ADGRV1, PAIP2, SEC24A, SRP19, YIPF5, DNAJC21, PPARGC1B, MAP1B, CDC20B, CCT5, SKP1, SNX2, ARRDC3, SPOCK1, RNF14, NLN, MCCC2, CNOT8, HARS2, SPEF2, NDUFS6, ATP6V0E1, SIL1, DAP, SLIT3, CWC27, DELE1, GPBP1, GNPDA1, MTX3, CANX, SLC38A9, DDX46, MATR3, OSMR, SRD5A1, KIAA1191, PWWP2A, RETREG1, CLINT1, POLR3G, KLHL3, TMEM161B, ATPSCKMT, RNF145, PELO, PANK3, RNF130, NOP16, REEP5, RNF180, CERT1, CYSTM1, COMMD10, TENT2, GLRA1, HNRNPAB, ITGA1, MARCHF3, AK6, SKP2, XTBD1, C5orf15, STK32A, DUSP1, FAM114A2, WDR70, SNX18, ZBED3, SGTB, JAKMIP2, TRAPPC13, RIMOC1, SLC25A46, DHX29, ADAMTS12, BASP1, TBCA, SLC12A2, TGFBI, STK10, TTC33, SCAMP1, XRCC4, RHOBTB3, B4GALT7, IQGAP2, HSPA9, SMIM15, UBLCP1, RASA1, SPDL1, DIAPH1, NR3C1, FGF1, OTULIN, MAP3K1, ERBIN, THBS4, LARP1, CSNK1A1, EFNA5, MACIR, ARHGAP26, EPB41L4A, ALDH7A1, GRAMD2B, SOX30, VDAC1, UBE2B, KCNIP1, RAD50, ERAP2, YTHDC2, DCP2, HSPA4, KIAA0825, ARSB, MBLAC2, PPWD1, ANKHD1-EIF4EBP3, LMBRD2, PLPP1, CMYA5, MGAT1, BRIX1, CCNG1, NSD1, CDKL3, ETF1, HNRNPH1, SNX24, LYRM7, MRPL22, SLC26A2, ANKH, FAF2, CHSY3, STING1, PRKAA1, RACK1, HMGCS1, PRR16, CPLANE1, TMED7-TICAM2, SERINC5, OXCT1, SAP30L, SIMC1, SMN1, PURA, GHR, SREK1IP1, FYB1, HMGCR, UIMC1, SAR1B, ADRA1B, RARS1, DTWD2, DAB2, FEM1C, RASGEF1C, CDC42SE2, IL6ST, NIPBL, GPRIN1, RICTOR, UTP15, ERAP1, MGAT4B, TMCO6, FCHO2, MCTP1, SSBP2, BOD1, PKD2L2, CCNH, NDUFS4, EBF1, PDCD6, NIM1K, PCDHGA1, UBTD2, C5orf24, ICE1, MSH3, BRD8, DHFR, HMGXB3, TNIP1, CNOT6, UBE2D2, NUP155

Column: 12864_2016_2896_MOESM5_ESM.xlsx-chr6-GeneName
Genes (367): PM20D2, HECA, PRIM2, RGS17, SYNJ2, TAPBP, SLC35A1, SFT2D1, PTPRK, NT5DC1, H2BC12, TNFAIP3, DDX39B, TMEM63B, RING1, BTBD9, RNF182, MPC1, AARS2, BLTP3A, PHIP, LRRC1, CYP39A1, LEMD2, TBPL1, RNF217, UFL1, MCM9, FOXF2, SRSF3, SERPINB6, QKI, HSP90AB1, PRKN, JARID2, TMEM14C, DAAM2, CNPY3, PTP4A1, DST, ADAT2, PRP4K, SSR1, RUNX2, SAMD5, H3C1, CDKAL1, HLA-F, TFB1M, SEC63, PDE7B, MRS2, ID4, IBTK, UST, CCN2, MAP3K4, SUPT3H, MTRES1, CDC50A, SMPDL3A, BTN3A1, HDAC2, TAB2, MCUR1, SOX4, ZNF292, BRD2, SLC22A1, RNF144B, LRP11, RPS18, FARS2, ATXN1, RNF146, HBS1L, MED23, SYTL3, C6orf163, CAPN11, ERMARD, ARMC2, TPMT, COX7A2, CDC5L, ORC3, TAF8, NEDD9, PXDC1, GRIK2, H2BC5, TIAM2, ITPR3, IGF2R, RARS2, AIG1, GABBR1, UBR2, H2AC6, SLC26A8, BTN3A3, PKIB, STXBP5, FABP7, SERINC1, FYN, HACE1, KCTD20, EZR, CCNC, REPS1, LYRM2, SERAC1, EPB41L2, ILRUN, SASH1, STK38, GCNT2, PDSS2, AKAP12, LMBRD1, RAB32, RNF8, CD2AP, ELOVL5, C6orf62, KHDC1, ADGRB3, ECT2L, PPARD, CGAS, LAMA2, EXOC2, NUS1, AFG1L, GJA1, ABCF1, TRERF1, MYLIP, PEX7, CENPQ, SENP6, MTRF1L, ANKRD6, CEP85L, CDYL, ARID1B, NHSL1, POLH, PCMT1, HIVEP1, TRIM26, MAP3K7, RMND1, LCA5, TPD52L1, CEP43, SLC35B2, PAQR8, HLA-E, E2F3, MDGA1, SYNE1, WDR46, SOD2, PHF10, BACH2, GTF3C6, AKIRIN2, PLEKHG1, SCAF8, SLC17A5, IRF4, ZSCAN23, MTCH1, CYB5R4, TRIM27, ZBTB24, ZKSCAN3, NUDT3, GMNN, MTHFD1L, FKBP5, POPDC1, ME1, HSPA1A, SHPRH, EPM2A, FAM120B, PDE10A, H1-4, FAM135A, GTPBP2, PNRC1, MTCL3, GFOD1, CNKSR3, ARHGAP18, TCP1, RWDD1, TENT5A, UTRN, AHI1, PREP, ZNF322, ZNF451, BCKDHB, CDC40, TRAM2, H1-5, FBXL4, FIG4, KIF13A, H3C4, ALDH5A1, RPS6KA2, DUSP22, OARD1, RRAGD, C6orf89, TSPYL1, TBC1D32, MANEA, CD109, SGK1, PHF3, GLO1, ZFAND3, VPS52, KCNQ5, BTN2A2, HSF2, POLR1H, RRP36, ABCC10, EEF1A1, MAPK14, AFDN, MOXD1, ASCC3, KIF6, CD164, PPIL4, MAD2L1BP, SMIM8, RPS12, FBXO9, BICRAL, EYS, XPO5, H4C4, PTK7, CCND3, L3MBTL3, HMGN3, SLC2A12, SLC18B1, ADGRG6, TNFRSF21, RNGTT, AGPAT4, PHACTR1, FAM8A1, SMAP1, PDCD2, SNRNP48, TBC1D22B, IP6K3, STX7, TULP4, USP49, DCPH1, TBC1D7, MYO6, FRK, BCLAF1, OGFRL1, MARCKS, ANKS1A, SMIM13, REV3L, GOPC, SRPK1, H4C5, RANBP9, KPNA5, DTNBP1, GMDS, PTCHD4, NFYA, SLC35F1, ZNF76, NUP43, GRM1, BEND3, BRPF3, RAB23, NOL7, LAMA4, UQCC2, TFAP2A, AKAP7, CDK19, MBOAT1, MAP7, MRPS18B, ESR1, AMD1, VTA1, TRAF3IP2, SYNCRIP, SNX3, GTF2H5, DCBLD1, HIVEP2, SLC22A23, CEP57L1, PRRC2A, RPF2, MICAL1, ELOVL2, WTAP, HINT3, RIPK1, DOP1A, ECHDC1, H3C2, SNX9, ENPP1, USP45, H1-2, UBE2J1, SNX14, ZDHHC14, RIOK1, CARMIL1, KDM1B, MDN1, SESN1, TAP2, LATS1, UBE3D, PNISR, ZKSCAN8, ATG5, RREB1, TRIM38, IFNGR1, MLIP, PBX2, PHACTR2, QRSL1, PAK1IP1, OSTM1, NKAIN2, H2BC13, DEK, NUP153, ZNF318, COL19A1, TMEM217, GCLC, KIAA0408, SLC35B3, WDR27, TMEM181, FOXO3

Column: 12864_2016_2896_MOESM5_ESM.xlsx-Chr7-GeneName
Genes (331): AP5Z1, MIOS, COL1A2, BUD31, ARF5, ABCB5, AUTS2, DNAJB6, CHN2, SMURF1, COA1, EXOC4, H2AZ2, GGCT, ATXN7L1, ZNF713, PDIA4, SAMTOR, OGDH, CACNA2D1, KBTBD2, DNAH11, UBE2H, HYCC1, ADAM22, CDK13, FOXK1, LANCL2, GALNT11, CYTH3, IFRD1, FAM3C, OSBPL3, DYNC1I1, NDUFA5, EZH2, PSMC2, GNA12, TNRC18, CREB3L2, POLR2J3, CHCHD3, TMED4, POLR2J2, CADPS2, PSMA2, ELAPOR2, TES, CDK14, LHFPL3, TAX1BP1, ZKSCAN5, AMPH, STK17A, GARIN1A, ACTB, PDK4, ZSCAN21, TNS3, ST7, GLI3, DOCK4, ZNF277, ATP5MF-PTCD1, FBXL13, RABGEF1, PAXIP1, ICA1, AKAP9, GARIN1B, NAMPT, SLC25A13, AIMP2, BBS9, PHTF2, LAMB1, ARPC1B, AHR, ZC3HAV1, HIBADH, COG5, CAPZA2, MCM7, SLC4A2, SNX10, ABCB4, COPS6, SMIM30, ZKSCAN1, CREB5, GPNMB, DTX2, CALU, CEP41, TOMM7, WASL, PTPRZ1, TMEM243, PRKAR2B, SUGCT, TYW1, CUL1, LRGUK, JAZF1, CASD1, GLCCI1, CDHR3, SLC35B4, UBE3C, IGF2BP3, COPG2, IQCE, DENND2A, ZNF273, CCM2, RPA3, RNF216, GTF2I, BRAF, MKLN1, NUB1, PUS7, CAV1, PEG10, DPY19L1, GSTK1, PMS2, RHEB, CTTNBP2, MTURN, ADAP1, STRIP2, TTYH3, ZNF398, SNX8, HNRNPA2B1, ARMC10, DYNC2I1, SAMD9, ZNF789, KDM7A, MET, ANLN, CYP51A1, HDAC9, AHCYL2, AKR1B1, TYW1B, ZNF138, TRIM56, EIF4H, KLHL7, FOXP2, KLHDC10, TMEM178B, CCT6A, POT1, AASS, CNOT4, GTF2IRD2B, ZNF800, SND1, BPGM, PRKAR1B, CAV2, FAM133B, PTPN12, PNPLA8, VPS50, SUN1, GNAI1, VKORC1L1, SAMD9L, SNX13, SEPTIN7, TRIM24, ZNF3, YKT6, POR, LIMK1, SLC37A3, PLEKHA8, STYXL1, ZNF117, SLC25A40, SMO, CYCS, SGCE, THSD7A, TRA2A, C1GALT1, SCRN1, CBLL1, FKBP9, NIPSNAP2, MICALL2, CCDC146, PARP12, PHF14, ZNF107, NRCAM, GSDME, DNAJC2, PON2, BAIAP2L1, LOC389831, DMTF1, CALD1, CLIP2, ATP6V0A4, TNPO3, CDK6, EGFR, PDGFA, MAGI2, DPP6, KRIT1, CDCA7L, STEAP1B, ADCY1, YWHAG, ANKMY2, KCTD7, LMBR1, GRB10, CRPPA, AGBL3, THAP5, COBL, NFE2L3, EPDR1, ANKIB1, CHLSN, BCAP29, POM121C, TPK1, SDK1, ZNF736, NRF1, PCLO, VPS41, KMT2E, EIF3B, MDFIC, TMEM209, LUC7L2, SRPK2, BRI3, NUDCD3, ZNF12, STARD3NL, ITGB8, CUX1, HBP1, RBAK-RBAKDN, LSM5, PURB, ASIC3, HIPK2, AGK, MAD1L1, AVL9, NOD1, ZNF783, HERPUD2, ELMO1, ZNF655, PPP1R9A, PPIA, PKD1L1, DNAAF5, ORAI2, LSM8, UMAD1, IMMP2L, TPST1, ESYT2, TMEM168, DGKI, SKAP2, NT5C3A, CCDC71L, RAPGEF5, GRM3, ETV1, KDELR2, ZSCAN25, GPR85, BCL7B, HIP1, NUP205, WIPI2, PSPH, WDR91, CYREN, RBM33, SEMA3C, NAPEPLD, TRRAP, LMTK2, TRIM4, IFT56, DBF4, CHST12, BZW2, CFAP69, PMPCB, ACTR3B, VOPP1, POM121, MKRN1, TMEM106B, DBNL, BAZ1B, FAM185A, POLR1F, SSBP1, UPP1, ZNF680, ORC5, ZNRF2, CBX3, PDE1C, INSIG1, UBN2, CCDC126, KMT2C, URGCP-MRPS24, RALA, ARPC1A, TAF6

Column: 12864_2016_2896_MOESM5_ESM.xlsx-Chr8-GeneName
Genes (256): ZNF34, JPH1, FZD6, SNAI2, SQLE, PHF20L1, INTS8, BPNT2, NUDCD1, MAK16, ELP3, SLC25A37, ENPP2, NDUFAF6, LOXL2, NIPAL2, AGPAT5, DERL1, ZNF704, TDRP, PABPC1, ENTPD4, NBN, NEIL2, MTMR9, TNKS, XKR6, FNTA, EXTL3, STAU2, PARP10, ATP6V1C1, DECR1, ZFAT, EPHX2, FGFR1, GRINA, ZFAND1, NTAQ1, MRPS28, RRM2B, ATP6V1H, CA8, HGSNAT, SLC39A14, PMP2, NCOA2, DNAAF11, NDRG1, MMP16, PDP1, UBR5, MFHAS1, CYRIB, HMBOX1, TP53INP1, PLEKHF2, SLC7A2, ADAM9, CCDC25, DPY19L4, DLC1, AGO2, IL7, PIP4P2, EFR3A, STK3, OSGIN2, VPS13B, MSC, C8orf88, MSRA, PDLIM2, PCMTD1, CHD7, ZC2HC1A, SLC20A2, CSPP1, GTF2E2, CYC1, TNFRSF10D, VCPIP1, COPS5, TPD52, PLAG1, DCAF13, SDC2, VXN, MTFR1, TCEA1, UTP23, POFUT3, MICU3, DPYSL2, DEPTOR, BNIP3L, ESRP1, TRAM1, RAD54B, CCNE2, TRIQK, FDFT1, ZDHHC2, PUF60, DDHD2, CNOT7, ANKRD46, LONRF1, ADHFE1, PLEC, NAT1, TMEM65, MROH1, INTS9, UBXN2B, MTUS1, MYC, PSD3, EMC2, RNF19A, E2F5, CRISPLD1, GDAP1, NCALD, BOP1, PTDSS1, PLEKHA2, RNF170, FZD3, MTSS1, PPP3CC, TUSC3, NECAB1, C8orf44-SGK3, UBXN8, EIF3E, MCPH1, GPAT4, NSMCE2, CPQ, RBPMS, ZC3H3, TNFRSF10B, TMEM64, EXT1, ZNF596, RAD21, KIF13B, WRN, ASPH, ZHX2, RBIS, GOLGA7, FAM91A1, LYN, RAB2A, UBE2W, HSF1, TRAPPC9, POLB, KHDRBS3, CA13, PDE7A, LRRC69, DOCK5, SMIM19, CYP7B1, SPIDR, BIN3, KCTD9, LRRCC1, CLDN23, ZBTB10, FAM110B, PTK2, UQCRB, SDCBP, PPP2R2A, ZHX1-C8orf76, TMEM67, XPO7, UNC5D, TYW2, AZIN1, ARMC1, FBXO25, CCAR2, NSD3, MED30, SACK1H, LGI3, ADGRA2, TRPA1, MATN2, ARFGEF1, RGS20, MTDH, POLR2K, POMK, YWHAZ, CPNE3, ST3GAL1, ADCK5, SLC25A32, SULF1, PEX2, TGS1, TAF2, DUSP4, TRMT9B, VPS37A, RB1CC1, ATP6V1B2, TBC1D31, PRKDC, MTBP, PI15, UBE2V2, LAPTM4B, LRP12, ERLIN2, STC1, SPAG1, INTS10, LYPLA1, FBXO32, KAT6A, ERICH1, PEBP4, PAG1, RMDN1, WWP1, SNTB1, ASAH1, TRPS1, PCM1, ZFP41, CHMP7, IKBKB, YTHDF3, CLVS1, WASHC5, EIF3H, TACC1, PINX1, ASAP1, LZTS1, BAALC, HOOK3, OTUD6B, ELOC, NSMAF, JRK, OXR1, EGR3, CTSB
